Paper: PMC11803396
Gene lists read by software from the paper's tables and supplementary files (Rummagene). Names were converted to human gene symbols, whatever the organism studied; row order is not kept.

Column: cd-23-1336_supplementary_table_s2_suppst2.xlsx-TableS2_nonmalignant_markers-aRG
Genes (49): ADM AKAP12 ANGPTL4 ANXA5 BNIP3 CD63 CD9 CDKN1A CLU CREB5 CRYAB DBI DDIT3 DDIT4 ENO1 FAM162A FTH1 FTL GADD45A GAPDH GBE1 GPC6 GPI HES1 HILPDA ID4 IGFBP5 LIFR LRP1B MT2A MT3 MTHFD1L NOL3 NPAS3 NUPR1 P4HA1 PDK1 PGK1 PHGDH PKM PLOD2 PTN QKI SLC2A3 SOX2 TNC VEGFA VIM YBX3

Column: cd-23-1336_supplementary_table_s2_suppst2.xlsx-TableS2_nonmalignant_markers-oRG_Astroglia
Genes (49): ADGRV1 ANXA1 APOE ATP1A2 ATP1B2 B2M BCAN C1QL1 CD63 CLU CRYAB CST3 DBI DGKB FBXL7 GLI3 GPM6B HES1 HOPX HSPB1 ID4 LGALS3 LRIG1 LRP1B LRRC3B LTBP1 METRN MOXD1 NPAS3 PEA15 PLPP3 PMP2 PON2 PRKD1 PTN PTPRZ1 QKI RGS6 S100B SHROOM3 SLC1A3 SOX2 SOX6 SPARC TAGLN2 TNC TTYH1 VIM ZFP36L1

Column: cd-23-1336_supplementary_table_s2_suppst2.xlsx-TableS2_nonmalignant_markers-Cycling_oRG_Astroglia
Genes (45): ANP32E ASCL1 ASPM ATAD2 CDK1 CDK6 CENPF CENPK CENPU DIAPH3 GAS1 H1-5 H2AX H2AZ2 H3C2 H4C3 HELLS HMGB2 HMGN2 KIF15 KNL1 MAD2L1 MAGI1 MKI67 NKAIN3 NPY NUF2 NUSAP1 PBK PCLAF PCNA PMP2 PTTG1 SMC2 SMC4 SOX2 SOX6 TMPO TOP2A TPX2 TUBA1B TYMS UBE2C UBE2T ZEB1

Column: cd-23-1336_supplementary_table_s2_suppst2.xlsx-TableS2_nonmalignant_markers-Immature_interneurons
Genes (41): ANKUB1 ARL4C ARL4D ARX C11orf96 CADM1 CHD7 DCLK1 DCLK2 DLX1 DLX2 DLX5 DSCAML1 ERBB4 FAM181B GAD1 GAD2 HMGN2 LRRN3 MCUB MEST MSI2 NRXN3 PAX6 PDZRN3 PFN2 PLS3 PRKCA RBP1 RIPOR2 RND3 SCGN SNTG1 SOX2 SOX6 SP9 ST18 ST8SIA5 TAC3 TMEM123 TOX3

Column: cd-23-1336_supplementary_table_s2_suppst2.xlsx-TableS2_nonmalignant_markers-IP
Genes (49): ARF1 ARF4 ARL4C ARRDC3 BCL11B BNIP3 BTG1 CLMP COPA DDIT4 DNAJB9 DOK6 EGLN3 ELAVL4 ELMO1 EOMES EPHA3 FAM162A GADD45G GNG4 GOLGA8A GPC6 GPR39 GRAMD1B HERPUD1 HLA-B IGFBP2 KCNQ3 KCTD16 KDM3A LMO2 MLLT3 NRN1 NSG2 P4HA1 P4HB PLCB4 PLCG2 RBPJ RND3 ROBO2 RORA RPS13 RPS27L SEC31A SEC61G SUCO TMEM158 VEGFA

Column: cd-23-1336_supplementary_table_s2_suppst2.xlsx-TableS2_nonmalignant_markers-CPN
Genes (50): ANKS1B ARPP21 BHLHE22 CADM2 CCSER1 CD24 CLMP CSRP2 CTNNA2 CTTNBP2 CUX2 CXADR DAB1 DCX DOK6 DPYD DSCAM ENC1 EPHA3 FRMD4B GAP43 HS6ST3 LRRC7 MYT1L NELL2 NEUROD2 NEUROD6 NKAIN2 NREP NRXN1 NSG1 NSG2 PALMD PLPPR5 PLXNA2 PLXNA4 PPFIA2 PTPRD PTPRO RBFOX1 RBFOX2 SATB2 SCG3 SEMA3C SHTN1 SLA SLC44A5 SOX11 STMN2 SYT1

Column: cd-23-1336_supplementary_table_s2_suppst2.xlsx-TableS2_nonmalignant_markers-CFuPN
Genes (49): ADAMTS6 ADGRV1 ANK3 ARPP21 BACH2 BCL11B CELF4 CRYM CSRNP3 CYRIA DACH1 EEPD1 FBXL7 FEZF2 GLI3 GPC6 GPR22 GRIA2 GRIN2B LDB2 LMO3 LMO7 LRIG1 LRP1B LTBP1 MAGI1 MAML2 MOXD1 NAALADL2 NBEA NELL2 NPAS3 NR4A2 OPCML PAK5 PARD3 PARD3B PCLO PDE1A PLCE1 PRKAR2B PRKD1 PTPRZ1 RFX4 RGS6 RUNX1T1 SAMD4A SHROOM3 SLC1A3

Column: cd-23-1336_supplementary_table_s3_suppst3.xlsx-TableS3_DeNovoPrograms-CC
Genes (30): ATAD2 CCDC34 CENPF CENPK CENPU CKS1B CKS2 DTYMK FEN1 GGH H2AZ1 H4C3 HMGB2 HMGN2 MCM7 NUDT1 NUSAP1 ORC6 PCLAF PCNA PTTG1 RPA3 SMC2 SMC4 TOP2A TPX2 TUBA1B TYMS UBE2S UBE2T

Column: cd-23-1336_supplementary_table_s3_suppst3.xlsx-TableS3_DeNovoPrograms-OPC
Genes (30): ADGRL3 ALCAM APBB2 BCAN CHST11 CNTN1 DLL3 DNM3 DOCK10 DUSP6 EGFR EPHB1 ETV1 FRMD6 GALNT13 HIP1 LHFPL3 MAP3K1 MMP16 MYT1 NEU4 OLIG1 OLIG2 PCDH15 PTPRZ1 SCD5 SEMA5A SMOC1 SOX6 SOX9

Column: cd-23-1336_supplementary_table_s3_suppst3.xlsx-TableS3_DeNovoPrograms-NPC
Genes (29): AKAP6 ARL4D AUTS2 BASP1 CADM2 CBFA2T2 CLSTN2 CPE DCX ELAVL4 ENC1 FRMD4A KALRN KCNH7 KLHL35 MLLT11 NFIA NRG1 NRXN1 PAK3 PLCB1 RND3 SCG3 SOX11 STMN2 STMN4 THSD7A TMTC2 UNC5D

Column: cd-23-1336_supplementary_table_s3_suppst3.xlsx-TableS3_DeNovoPrograms-AC
Genes (30): ANXA1 APOE BCAN C1QL1 CLU CRYAB CST3 EDNRB FABP7 FAM181B GFAP HOPX ID1 ID3 ID4 MLC1 NCAN NES PLP1 PLPP3 PMP2 PTN PTPRZ1 S100B SCRG1 SLC1A3 SPARC TNC TTYH1 VIM

Column: cd-23-1336_supplementary_table_s3_suppst3.xlsx-TableS3_DeNovoPrograms-MES1
Genes (29): ANXA1 ANXA2 APOE BLVRB CLU CRYAB CST3 DBI GAP43 HSPB1 ID3 LGALS1 METRN MT2A NMB POLR2L RAB13 S100A10 S100A11 S100A13 S100A16 S100A6 S100B SH3BGRL3 SPARCL1 TAGLN2 TNFRSF12A TTYH1 VIM

Column: cd-23-1336_supplementary_table_s3_suppst3.xlsx-TableS3_DeNovoPrograms-MES2
Genes (28): ARF4 ASNS ATF4 BEX2 BNIP3 CEBPB CREB3 DDIT3 DDIT4 ENO2 GDF15 HERPUD1 HILPDA HSPA9 MT1X MTHFD2 NPRL2 P4HA1 P4HB SERP1 SLC31A1 SLC3A2 SRPRA TRIB3 VEGFA XPOT YIF1A ZNRD2

Column: cd-23-1336_supplementary_figure_s1_suppsf1.pdf-1-NRN1
Genes (18): ARL4D ARX BTG1 C11orf96 CADM1 CHD7 DCLK1 DCLK2 DDIT4 ELAVL4 EOMES HMGB2 HMGN2 LMO2 NUSAP1 PBK PCLAF PTTG1
